Gene lists read by software from the paper's tables and supplementary files (Rummagene). Names were converted to human gene symbols, whatever the organism studied; row order is not kept.

Genes (7): ERG IDH1 FOXA1 ETV1 ETV4 FLI1 SPOP
Column: 41467_2021_21245_MOESM7_ESM.xlsx-Supplementary_table_8-Unnamed_9

Paper: PMC7876147
